Source: Rummagene, which extracts columns of genes from supplementary tables. Genes are given as human symbols even where the study used another organism, and not in the table's order.

Genes (7): BRAF, KRAS, ERBB2, NRAS, PIK3CA, EGFR, AKT1
Column: oncotarget-08-96684.nxml--Unnamed_0
Caption: A total of 49 unique EGFR variants/mutations were detected in 187 (19%) tumors, including **2**  Mutational profiling of 1006 lung cancers and variant allele frequencyAKT1BRAFEGFRERBB2KRASNRASPIK3CA

Paper: PMC5722514
